Gene lists read by software from the paper's tables and supplementary files (Rummagene). Names were converted to human gene symbols, whatever the organism studied; row order is not kept.

Genes (7): AKR1B10 CLEC1B CYP2C19 FREM2 MT1H NRG1 THBS1
Column: 12672_2024_Article_1636.nxml-Table_3-Variables

Genes (6): CLEC1B CYP2C19 FREM2 MT1H NRG1 THBS1
Column: 12672_2024_Article_1636.nxml-Table_4-Variables

Genes (123): ABCB11 ABCC6 ACSL4 ACTG2 AGPAT2 AKR1B10 APOA4 AXL BAMBI C1QB C1QC C1orf162 C3AR1 CCL4L1 CCNB1IP1 CD163 CD300A CD36 CD53 CD55 CIT CLEC1B CLGN CMYA5 CNN1 COQ10A CRP CRYAB CXCL10 CXCL13 CYBB CYP1A1 CYP1A2 CYP2C19 CYP2D7 CYP7A1 CYTIP DDIT4 DGAT2 DOP1B DUSP1 EDIL3 EHD3 ENO3 EPHA2 EVI2B F2RL2 FAM167B FCER1G FCGR3A FGF21 FITM1 FNDC5 FOLR2 FOS FREM2 GOLM1 GPNMB GRIA3 HBB HEPACAM HKDC1 HLA-DPA1 HLA-DRB3 HLA-DRB4 HOMER1 ICA1 IFI6 IGFBP2 IGSF6 IL17RB IL32 INHBE IP6K3 KCNK1 LAPTM5 MAMDC4 MPEG1 MS4A4A MSR1 MT1B MT1H NCAM2 NPL NPW NRG1 OLFM2 OPRPN P2RY13 P4HA1 PEG10 PGA4 PGA5 PGGHG PLA2G2A PLA2G7 PRKCE RET RGS1 RND1 SERPINE1 SHBG SLC12A8 SLC29A4 SLC3A1 SLC7A7 SLCO1A2 SPATA6L SQLE SRD5A2 SYT7 THBS1 TIGD2 TIMD4 TMEM45B TNC TNFRSF12A TRHDE TSPAN8 VIL1 VSIG4 ZIC1 ZYG11A
Column: 12672_2024_1636_MOESM1_ESM.xlsx-steatosis_versus_normal-Name

Genes (179): ABCC4 ADAM28 ADAMTSL2 AEBP1 AKR1B10 ANK3 ANKRD1 ANTXR1 ANXA13 ANXA2 APOF AQP1 AVPR1A BAMBI BICC1 BTG2 C7 CCDC80 CCL19 CCL2 CCL20 CCN1 CD24 CDH11 CDH6 CDKN1A CFHR4 CFTR CHEK1 CHI3L1 CHST9 CLDN11 CLEC1B CLEC4G CLEC4M CLIC6 CLIP4 CLSTN2 CNDP1 COL1A1 COL1A2 COL4A1 CRISPLD2 CTSK CXCL10 CXCL6 CYP2C19 CYP2D7 DCDC2 DEFA3 DEFB1 DHRS2 DNAJC12 DPT DTL DTNA DUSP8 EEF1A2 EFEMP1 EFHD1 ENPP2 EPB41L4A EPCAM EPHA3 FABP4 FAM111B FAM169A FAP FAT1 FBLN5 FCAMR FCN3 FGFR2 FITM1 FMO1 FREM2 FSTL3 GABRB3 GCNT4 GDF15 GEM GINS2 GNMT GOLM1 GPAM GPC3 GPNMB GPRIN3 GSN HELLS HKDC1 HLA-DRB5 HSD17B14 IGF1 IL32 IL7R ITGA2 ITGB8 ITGBL1 KRT23 KRT7 KRT8 LAMA2 LAMC3 LGALS4 LOXL4 LRG1 LTBP2 LUM LXN LYVE1 MAP1B MCM2 MCM5 MCM6 MFAP4 MGP MMP2 MMP7 MMP9 MOXD1 MT1A MT1B MT1F MT1H MT1M MUC13 NAV3 NRG1 OAT PBX1 PDGFD PDGFRA PDZK1IP1 PIGR PKD1L3 PKHD1 PLXNC1 PODN PRAMEF10 PZP RASEF RGS4 RND2 SAA1 SCUBE1 SERPINB8 SLC12A2 SLC16A10 SLC1A2 SLC3A1 SLCO1B3 SLIT2 SLITRK3 SMOC2 SORT1 SPINK1 SPINT2 SPON1 SPP1 STMN2 SULF2 SUSD2 SVEP1 TC2N TGFB2 THBS1 THBS2 THY1 TIMD4 TNFRSF12A TSPAN8 TYMS UBD UHRF1 VCAN VIL1 VTCN1 ZMAT3
Column: 12672_2024_1636_MOESM1_ESM.xlsx-steatohepatitis_vs_steatosis-Name

Genes (477): A2M AADAT ABAT ABCA8 ABLIM3 ACAA1 ACADL ACSL1 ACSL4 ACSM2A ACSM3 ACSM5 ACTG2 ADAMTSL2 ADGRG7 ADH1A ADH1B ADH1C ADH4 ADIRF ADRA1A ADRA1B AFM AFP AGXT2 AKR1B10 AKR1C3 AKR1D1 AKR7A3 ALDH1L1 ALDH2 ALPL ANGPTL3 ANGPTL6 ANLN ANXA10 AOX1 APOA4 APOA5 APOC4 APOF AQP9 ARHGAP10 ASF1B ASPG ASPM ASS1 ATAD2 ATF5 ATOH8 AURKA AURKB AZGP1 BAIAP2L2 BASP1 BBOX1 BCAT2 BCHE BCO2 BGN BIRC5 BUB1 BUB1B C1QB C1QC C1QTNF1 C1R C1orf162 C6 C7 C8A C8B C9 CA2 CAP2 CCDC34 CCL14 CCL19 CCL21 CCN1 CCNA2 CCNB1 CCNB2 CCNE1 CD14 CD163 CD24 CD4 CD5L CD81 CDA CDC20 CDC25C CDC6 CDCA3 CDCA5 CDCA8 CDHR2 CDK1 CDKN2A CDKN3 CDT1 CELSR3 CENPA CENPF CENPM CEP55 CETP CFD CFHR3 CFHR4 CFP CHAF1B CHST4 CKAP2L CKAP4 CKS2 CLDN2 CLEC1B CLEC4G CLEC4M CLRN3 CLTRN CNDP1 CNTN3 COL15A1 COL4A1 COLEC10 COLEC11 COMT COX6A2 CP CPEB3 CRHBP CRP CSF1R CXCL12 CXCL14 CXCL2 CYP1A1 CYP1A2 CYP26A1 CYP2A6 CYP2A7 CYP2B6 CYP2C19 CYP2C8 CYP2C9 CYP2E1 CYP39A1 CYP3A4 CYP3A43 CYP4A11 CYP4A22 CYP4F2 CYP8B1 DBH DCN DCXR DEPDC1B DHODH DLGAP5 DNAJC12 DNASE1L3 DPT DTL DTX1 DUSP5 DUSP6 DUSP9 E2F1 E2F8 ECM1 ECT2 EGR1 ELFN2 EPHA2 EPS8L3 ESM1 ESR1 EXO1 EXPH5 F9 FABP1 FAM111B FAM13A FAM180A FBP1 FCGR2B FCN2 FCN3 FEN1 FGG FHL2 FNDC4 FOS FOSB FOXM1 FREM2 FTCD GABARAPL1 GADD45B GADD45G GAGE12B GAGE12C GAGE12F GAGE12H GAGE12I GAGE12J GAGE2A GAGE2E GAGE5 GBA3 GCGR GCKR GHR GINS2 GLS2 GLYAT GLYATL1 GMNN GNMT GPAA1 GPC3 GPD1 GPR88 GPT2 GREM2 GSTZ1 GYS2 H2AZ1 HAMP HAND2 HAO1 HAO2 HBA2 HBB HEPACAM HGF HGFAC HHIP HJURP HK3 HLA-DRB5 HMGB2 HMGCL HMMR HP HPD HPR HRCT1 HSD11B1 HSD17B13 HSD17B2 ID1 IFITM1 IGF1 IGF2BP1 IGFALS IGFBP1 IGFBP3 IL17D INMT IQGAP3 ITIH4 ITPKA IYD KBTBD11 KDM8 KIF18B KIF20A KIF23 KIF2C KIF4A KIFC1 KLKB1 KMO KRT19 KRT7 LAMC1 LAPTM4B LCAT LDHD LECT2 LGSN LIFR LUM LY6E LYVE1 MAD2L1 MARCO MASP2 MAT1A MBL2 MCM2 MCM3 MCM4 MCM6 MDK MELK MEP1A MESP1 MFAP4 MFSD2A MKI67 MLLT11 MMP11 MND1 MOGAT2 MS4A6A MT1A MT1E MT1F MT1G MT1H MT1M MT1X MT2A MTHFD1 MTTP MUC13 MXRA5 MYBL2 MYOM2 NAT2 NCAPG NDC80 NDRG2 NEB NEK2 NEU4 NNMT NPC1L1 NPW NPY1R NRG1 NUF2 NUSAP1 OAT OGDHL OIT3 PAFAH1B3 PAMR1 PBK PCK1 PCLAF PDGFRA PEG10 PEX11G PGLYRP2 PHGDH PHLDA1 PIGC PLAAT3 PLAC8 PLG PLGLB1 PLGLB2 PLVAP PNPLA7 PON1 PON3 PRC1 PROM1 PROZ PRSS8 PSPH PTH1R PTTG1 PZP RACGAP1 RAD51AP1 RCL1 RDH16 RDH5 RELN RFC4 RHOB RNASEH2A RND3 RRM2 S100A10 S100A8 S100A9 SAA1 SAA2 SAA2-SAA4 SAA4 SACK1D SAMD5 SCAMP3 SCGN SDS SERPINA11 SERPINE1 SFRP5 SHBG SKAP1 SLC10A1 SLC13A5 SLC19A3 SLC1A1 SLC22A1 SLC22A10 SLC25A47 SLC26A6 SLC27A5 SLC28A1 SLC38A2 SLC9D1 SLCO1B3 SMIM24 SMYD3 SOCS2 SORL1 SPINK1 SPP2 SQLE SRD5A2 SRPX SRXN1 ST3GAL6 STAB1 STAB2 STC1 STEAP4 SULT1C2 TACC3 TAT TBX15 TCF19 TCIM TDO2 TEDC2 THBS1 THBS4 THRSP THY1 TK1 TM6SF2 TMEM106C TMEM14A TMEM154 TMEM45A TMEM47 TMEM82 TMEM98 TOP2A TP53I3 TPX2 TRIB1 TRIM31 TRIP13 TROAP TRPM8 TSLP TTC36 TTK TUBE1 TXN TXNRD1 TYMS UBD UBE2C UBE2T UGT2B10 UGT2B7 UHRF1 UROC1 VIPR1 VNN1 VSIG4 WDR72 WNT11 ZFP36 ZGPAT ZIC2
Column: 12672_2024_1636_MOESM1_ESM.xlsx-HCC_vs_non-cancerous_liver-Name

Paper: PMC11659565
